Paper: PMC3177903
Source: Rummagene, which extracts columns of genes from supplementary tables. Genes are given as human symbols even where the study used another organism, and not in the table's order.

Column: 1477-7827-9-121.nxml--Gene_name
Caption: tested for specificity using the Primer Designing Tool [26] and are shown in Table **1**  Primers used for quantitative real-time PCR analysisAKR1B1ATP5A1CD9ODC1PGSH2PLAC8PLAUTGFβ1TXN
Genes (7): ODC1 TXN PLAU AKR1B1 CD9 ATP5F1A PLAC8
